Paper: PMC12879398
Gene lists read by software from the paper's tables and supplementary files (Rummagene). Names were converted to human gene symbols, whatever the organism studied; row order is not kept.

Column: 40168_2025_2318_MOESM1_ESM.xlsx-Table_S4-Table_S4_The_cytokine_expression_in_serum_between_EL_group_and_PL_group
Genes (18): IL4, IL17A, VEGFA, LIF, IL15, ANGPT1, IL18, IL10, CXCL10, IL13, CCL2, CCL4, CD40LG, CCL5, CXCL9, FGF1, IL2, NCAM1
